Source: Rummagene, which extracts columns of genes from supplementary tables. Genes are given as human symbols even where the study used another organism, and not in the table's order.

Genes (12): CCNH, ACKR3, EXO1, DNA2, AXL, CD8A, CDH5, CD274, B2M, BLM, ABL1, ALKBH2
Column: DataSheet_1.xlsx-S2-Unnamed_1
Caption: 2 erasers, and 11 readers and the 114 metabolic pathways using Pearson correlation analysis (**Supplementary Table S3**)  35 metabolic pathways correlated with m6A regulators (the absolute value of the correlation coefficient was greater than 0.4)  Click here for additional data file

Genes (12): SOX17, CDK7, CTLA4, ADM, LIG1, ALKBH3, ANAPC1, HLA-A, CXCL10, BRCA2, FAP, FEN1
Column: DataSheet_1.xlsx-S2-Unnamed_2

Genes (12): ADORA2B, CETN2, APEX1, ANAPC10, CXCL9, MLH1, LOXL2, SOX18, EME1, HLA-B, LIG1, HAVCR2
Column: DataSheet_1.xlsx-S2-Unnamed_3

Genes (12): TEK, APEX2, GZMA, CUL4A, MRE11, ANAPC11, HLA-C, MCM2, LAG3, AK4, MLH3, ROR2
Column: DataSheet_1.xlsx-S2-Unnamed_4

Genes (11): AKAP12, MUS81, APLF, MCM3, MSH2, TAGLN, PDCD1, TAP1, ANAPC13, CUL4B, GZMB
Column: DataSheet_1.xlsx-S2-Unnamed_5

Genes (11): TAP2, NBN, TWIST2, IFNG, MSH3, ATM, ALDOA, ANAPC2, PDCD1LG2, MCM4, DDB1
Column: DataSheet_1.xlsx-S2-Unnamed_6

Genes (10): ANAPC4, DDB2, MSH6, ATR, ALDOB, WNT5A, MCM5, TIGIT, POLD1, PRF1
Column: DataSheet_1.xlsx-S2-Unnamed_7

Genes (8): PCNA, ANAPC5, MCM6, ATRIP, POLD2, TBX21, ERCC1, ALDOC
Column: DataSheet_1.xlsx-S2-Unnamed_8

Genes (7): POLD3, AMPD3, BLM, MCM7, ERCC2, ANAPC7, PMS2
Column: DataSheet_1.xlsx-S2-Unnamed_9

Genes (7): BRCA1, ATM, POLD4, PCNA, ANGPTL4, POLD1, ERCC3
Column: DataSheet_1.xlsx-S2-Unnamed_10

Genes (7): ATR, ERCC4, ANKZF1, RAD50, POLA1, POLD2, BRCA2
Column: DataSheet_1.xlsx-S2-Unnamed_11

Genes (7): BRIP1, POLA2, ERCC5, POLD3, ANXA2, RAD51, BUB1
Column: DataSheet_1.xlsx-S2-Unnamed_12

Genes (7): POLD4, ATF3, ERCC6, RAD51B, BUB1B, POLD1, CCNH
Column: DataSheet_1.xlsx-S2-Unnamed_13

Genes (7): RAD51C, POLD2, CDK7, RFC1, ERCC8, BUB3, ATP7A
Column: DataSheet_1.xlsx-S2-Unnamed_14

Genes (7): GTF2H1, B3GALT6, CCNA1, RFC2, POLD3, RAD51D, CETN2
Column: DataSheet_1.xlsx-S2-Unnamed_15

Genes (7): CCNA2, B4GALNT2, CHAF1A, RAD52, RFC3, POLD4, GTF2H2
Column: DataSheet_1.xlsx-S2-Unnamed_16

Genes (7): RAD54B, CHEK1, POLE, GTF2H3, CCNB1, BCAN, RFC4
Column: DataSheet_1.xlsx-S2-Unnamed_17

Genes (7): POLE2, GTF2H4, CCNB2, RAD54L, RFC5, BCL2, CHEK2
Column: DataSheet_1.xlsx-S2-Unnamed_18

Genes (6): CCNB3, POLE3, GTF2H5, RPA1, BGN, CLK2
Column: DataSheet_1.xlsx-S2-Unnamed_19

Genes (6): POLE4, LIG1, RPA2, CCND1, BHLHE40, DCLRE1C
Column: DataSheet_1.xlsx-S2-Unnamed_20

Genes (6): PRIM1, DDB1, MNAT1, BNIP3L, RPA3, CCND2
Column: DataSheet_1.xlsx-S2-Unnamed_21

Genes (6): DDB2, CCND3, BRS3, RPA4, PCNA, PRIM2
Column: DataSheet_1.xlsx-S2-Unnamed_22

Genes (6): SSBP1, POLD1, BTG1, RFC1, CCNE1, DUT
Column: DataSheet_1.xlsx-S2-Unnamed_23

Genes (6): RFC2, SSBP1, POLD2, CCNE2, CA12, ENDOV
Column: DataSheet_1.xlsx-S2-Unnamed_24

Genes (6): ERCC1, RFC3, CCNH, POLD3, TOP3A, CASP6
Column: DataSheet_1.xlsx-S2-Unnamed_25

Genes (6): TOP3B, CDC14A, CAV1, POLD4, RFC4, ERCC2
Column: DataSheet_1.xlsx-S2-Unnamed_26

Genes (6): CDC14B, POLE, RFC5, XRCC2, CAVIN1, ERCC3
Column: DataSheet_1.xlsx-S2-Unnamed_27

Genes (6): CDC16, ERCC4, XRCC3, POLE2, RNASEH1, CAVIN3
Column: DataSheet_1.xlsx-S2-Unnamed_28

Genes (5): CDC20, CCN1, POLE3, ERCC5, RNASEH2A
Column: DataSheet_1.xlsx-S2-Unnamed_29

Genes (5): RNASEH2B, CDC23, ERCC6, CCN2, POLE4
Column: DataSheet_1.xlsx-S2-Unnamed_30

Genes (5): ERCC8, RNASEH2C, RAD23A, CDC25A, CCN5
Column: DataSheet_1.xlsx-S2-Unnamed_31

Genes (5): FAN1, CDC25B, RPA1, RAD23B, CCNG2
Column: DataSheet_1.xlsx-S2-Unnamed_32

Genes (5): CDKN1A, FANCA, RBX1, CDC25C, RPA2
Column: DataSheet_1.xlsx-S2-Unnamed_33

Genes (5): RFC1, CDKN1B, RPA3, CDC26, FANCB
Column: DataSheet_1.xlsx-S2-Unnamed_34

Genes (5): CDC27, CDKN1C, RFC2, FANCC, RPA4
Column: DataSheet_1.xlsx-S2-Unnamed_35

Genes (5): SSBP1, CDC45, FANCD2, CHST2, RFC3
Column: DataSheet_1.xlsx-S2-Unnamed_36

Genes (13): YTHDC1, VIRMA, METTL3, YTHDF2, FMR1, ELAVL1, RBM15, ALKBH5, YTHDF3, LRPPRC, YTHDC2, ZC3H13, METTL14
Column: DataSheet_1.xlsx-S3-Unnamed_1

Genes (146): AKR1C3, LUM, TMEM158, CILP, FOLR2, CNN1, CXCL10, ALDH1A1, CHRDL1, TMEM176A, OLFML1, INHBA, SIGLEC1, APOD, RNASE6, LYVE1, TCEAL2, DEFB1, GGTA1, VIT, MICAL2, VSIG4, TMT1B, CCL5, ABCA9, LRRN4CL, DCN, SLPI, FCER1G, MRC1, ELN, CSF2RB, CD55, C1R, S100A9, AIF1, PCP4, APBB1IP, DKK1, GREM1, CSF1R, ADAMTS5, PTGES, F13A1, MEDAG, MFAP5, HTRA3, RNASE1, APOL3, FABP4, SERPING1, ITGB2, CPVL, TYROBP, PDGFD, RARRES1, C3, TNFRSF1B, SV2A, ITGA10, ENO2, MS4A7, CD209, MS4A6A, MARCO, HAS1, ACVRL1, BEX1, ITGA8, PAWR, PMAIP1, ACKR1, CFD, ACTG2, ALDH1A3, EDNRA, C1QA, PODN, TNFAIP6, RBP7, NCF4, CD36, GPR34, TNC, FBLN2, IGF1, MYLK, PRG4, EFEMP1, AOX1, GMFG, ADH1B, PI16, CCL19, CFB, PTN, HCST, AKR1C1, CD14, XPNPEP2, PLTP, HPGDS, SGCG, TMEM176B, VAMP8, ABCA6, C1QC, APOE, GAS7, ITM2A, C1S, C1QB, IL10RA, AIF1L, TENM2, MS4A4A, STEAP4, IGFBP6, C1orf162, IFI27, PLA2G2A, GPX3, C2, ADH1C, E2F7, CD163, ABCA8, CSTA, FAM20A, SCARA5, HLA-DMA, DAB2, CD248, STAB1, CYBB, ACTN1, ASPA, TPM2, FGD5, PTGIS, PLAC9, CCL8, TNFSF13B, MPEG1, ST6GAL2, BST2
Column: DataSheet_1.xlsx-S4-Table_S4_150_differentially_expressed_genes_between_Cluster_A_and_Cluster_B

Genes (101): APOL3, GGTA1, ACVRL1, ADAMTS5, XPNPEP2, PLTP, AIF1L, PLAC9, ITGA8, ALDH1A3, PMAIP1, DAB2, ITM2A, AKR1C1, GAS7, ABCA8, ACTN1, SERPING1, CD55, CD209, LRRN4CL, FABP4, TNC, APOD, TPM2, OLFML1, CXCL10, PLA2G2A, RARRES1, FOLR2, PI16, HTRA3, FAM20A, HAS1, DCN, MEDAG, SCARA5, VIT, CPVL, ACKR1, GPX3, ENO2, MPEG1, INHBA, MYLK, C1S, TMEM176A, PCP4, FBLN2, TMEM158, ALDH1A1, IL10RA, IGF1, MFAP5, ADH1B, ACTG2, ABCA6, AKR1C3, E2F7, CILP, BEX1, PTGIS, TMEM176B, PTGES, PDGFD, CNN1, ASPA, APBB1IP, CCL19, ITGA10, ABCA9, PODN, CHRDL1, C3, CD248, AOX1, TCEAL2, SLPI, CCL8, FGD5, IGFBP6, RNASE1, LUM, CD36, ELN, ADH1C, PRG4, C1R, CFD, CFB, STEAP4, LYVE1, RBP7, MICAL2, SIGLEC1, ST6GAL2, EFEMP1, SV2A, HPGDS, TNFRSF1B, F13A1
Column: DataSheet_1.xlsx-S6-Table_S6_Identification_of_prognosis_related_DEGs_using_univariate_Cox_regression

Paper: PMC9374037
